Paper: PMC2409963
Gene lists read by software from the paper's tables and supplementary files (Rummagene). Names were converted to human gene symbols, whatever the organism studied; row order is not kept.

Column: pone.0002425.s003.xls-TABLE_S2-Unnamed_3
Caption: ascites derived tumor cells, OVCAR3 and CaOV3, but not in ES2 cell conditioned media (**Table S2**)  Proteins with high enrichment in the conditioned media of ovarian cancer cells.(0.05 MB XLS)  Click here for additional data file
Genes (58): AGRN, APP, B2M, C4B, CCN1, CD109, CDH2, CFB, CFI, CLSTN1, CLU, COMP, CRIM1, CXCL1, CXCL16, DSC2, ECM1, EFEMP1, FST, FSTL1, FSTL3, H1-4, H3-3A, HSPG2, IGFBP2, IGFBP3, IGFBP7, KLK6, KLK7, KLK9, LAMA5, LAMC1, LGALS3BP, LGMN, LSR, LTBP1, MDK, NID2, PLAU, PLAUR, PRNP, PROS1, PTGDS, QSOX1, RARRES2, SDC4, SERPING1, SLPI, SPARC, SPOCK2, SRGN, TFPI2, THBS1, TIMP1, TIMP2, TNC, TNFRSF12A, WFDC2

Column: pone.0002425.s004.xls-TABLE_S3-Unnamed_2
Caption: encoded by mRNAs with high expression levels in specific histological types of ovarian cancer (**Table S3**)  Proteins enriched exclusively in tumor cells from ascites.(0.05 MB XLS)  Click here for additional data file
Genes (45): ACTN2, ADM, ATP2A3, BRSK1, C2, CCL2, CCL4, CCL4L1, CD180, CEMIP2, CLEC12A, CRB1, CSF1, CXCL10, FCGR1A, FCGR2B, GNB4, IGF2, IL1RN, ITGB6, KRT24, KRT3, LILRA3, LILRB1, LILRB3, LILRB4, MED26, MIS12, MMP7, MMP9, MYH2, MYH4, PECAM1, PRRT3, PRSS22, PRSS3, RARA, RARRES1, SERPINB9, SFT2D3, SIGLEC7, TGM4, THBS2, THBS3, TUT4

Column: pone.0002425.s005.xls-TABLE_S4-Unnamed_1
Caption: proteins were significantly enriched both on the cell surface and in the culture medium (**Table S4**)  Membrane proteins enriched in both cell surface and culture media or exclusively in cell surface.(0.07 MB XLS)  Click here for additional data file
Genes (82): ADAM10, ADAM9, APOB, APOL1, APP, ARL6IP5, ATP1A3, AXL, B4GALT1, BST2, C8B, CCR6, CD276, CDH1, CDH2, CEMIP2, CLSTN1, CLSTN3, CLTCL1, DCBLD2, DHCR24, DMBT1, DSG1, DSG2, ECM1, ENPP1, EXT2, FCGR1A, FGG, FLOT2, GLG1, GLIPR1, HMMR, HPN, IGSF3, ITGA2, ITGA6, ITGAV, ITIH1, KIAA1549L, L1CAM, LNPEP, LTBP3, MCAM, MDK, MME, MSLN, MYOF, NECTIN2, NEO1, OCLN, PAM, PRNP, PTGFRN, PTPRF, PXDN, QSOX1, RGMB, RHOC, RNF213, SCAMP3, SDC4, SFRP1, SLC1A3, SLC25A3, SLC25A5, SLC25A6, SLC39A6, SPPL2C, STT3A, STX8, SUSD2, TCIRG1, TGFBI, TM9SF1, TM9SF3, TMCO1, TMED2, TNC, TNFRSF10B, TPBG, TRHDE
